Paper: PMC8207298
Source: Rummagene, which extracts columns of genes from supplementary tables. Genes are given as human symbols even where the study used another organism, and not in the table's order.

Column: sj-docx-1-tam-10.1177_17588359211023290.docx-1-APC
Caption: sj-docx-1-tam-10.1177_17588359211023290 – Supplemental material for Development and external validation of a novel nomogram for screening Chinese Lynch syndrome: based on a multicenter, population study  Click here for additional data file
Genes (5): CDH1, GREM1, MUTYH, PTCH1, UGT1A1
